Gene lists read by software from the paper's tables and supplementary files (Rummagene). Names were converted to human gene symbols, whatever the organism studied; row order is not kept.

Genes (890): PREP, PRKDC, RPL13A, RPS27A, SMARCA4, ARL1, RRS1, LRRC59, ADAR, CAPRIN1, NSDHL, RPS8, HNRNPH1, PPIF, EIF3K, NDUFA9, TIMM50, PSMA8, EFTUD2, ACADM, TOMM40, ST13, MTA2, RAB7A, PRDX6, DHX15, NDUFAB1, POR, H2AZ2, PRDX2, PRSS2, RPL7, ERP29, DDX39B, RPL37, TSLIG3A, PRMT1, VCP, RAB5C, TOP1, BRIX1, TCOF1, PSIP1, HNRNPUL2, MTHFD1, GMPS, SDHA, SF3A1, CCT2, SF3B3, HBD, UBA1, TUBA1A, ACTA2, ATIC, SUCLG1, PSMA3, SRP14, FXR2, PSMD11, ECPAS, SLC25A13, PDS5B, GSR, MTPN, NPEPPS, YARS1, HDAC2, EIF3G, PPA1, STUB1, TPP1, SLC25A5, ARPC1A, ELAVL1, COPA, PPIA, PRKCSH, CCT6A, TXNDC5, CANX, PLOD3, TSFM, HNRNPF, IPO5, HCFC1, MAPK1, LGALS3BP, PNPT1, MCM2, EIF6, THOC6, PLS3, PDCD6, IMMT, ABCB7, ETFB, COX7C, VBP1, TCP1, ACAT2, CCAR2, SMARCC2, MACROH2A1, IVD, MRPL15, RPL6, SNRPB, TRA2B, RPS11, RPS5, EWSR1, AHSA1, RTN3, TALDO1, WDR43, TTLL12, TMA16, PRPF8, CDC42, TUBA1B, NOP14, TKT, ACACA, HSD17B12, SRSF1, ARF3, TUBB2B, LONP1, PHB2, HACD3, TPM4, GRPEL1, EEF1D, MRPL3, PARP1, SEC31A, NUDT21, TLN1, FLNA, EIF3B, DUT, SRPRA, SSB, DDX18, MDC1, AFDN, PRPF19, NAMPT, SLC25A25, CD81, NDUFV2, OCLN, HEXB, HNRNPCL1, NOP56, SDHB, TUBB3, EIF3D, PPM1G, TAGLN2, ALG1, NARS1, SF3B4, PMPCB, RBBP4, RAD50, RPL12, TMPO, PDHB, RPL17, COX7A2, TARS1, ETF1, UBE2M, IGF2BP1, RPS13, ACTR1A, LMAN2, SUPT16H, CS, RPL13, UBA2, ZNF207, RBM28, METAP2, HSP90B1, TAF15, IDH3A, RPL19, MYL6, SARNP, MARCKSL1, FSCN1, RPL27A, LRPPRC, MTFP1, SMC1A, DDX6, TFAM, CBX3, ACTN4, CCT4, BLMH, UTP15, CARS1, LMNB1, PRDX4, U2SURP, PYCR1, PGM3, DARS1, GLS, POLDIP3, PAF1, ENO1, UBE2O, SMU1, HSD17B4, SMC3, SNRNP200, YWHAE, RBM14, EIF4A1, DDX3X, PGK1, CKAP4, RAB1A, TRIM28, SDAD1, VARS1, TOMM20, LDHA, DDX21, DDX27, TARDBP, PCNA, PSMA6, RPL31, KHSRP, PSMG1, MTHFD2, PSMD14, GLRX3, H4C1, USP7, COXFA4, PFN1, CALR, MCM3, RANBP1, WDR3, NOB1, RPS28, RPL34, CSE1L, PCBP1, TRMT10C, RPS17, USP5, ABCF1, H2BC18, MRPS16, FKBP4, TPI1, XPO5, RNPS1, SNRPE, SAE1, LAP3, TMED10, LIMS1, RPL22, SH3GLB1, IQGAP1, NOP58, TPR, RPS20, XPO1, HNRNPD, PARK7, PTBP1, MPST, ATP5MF, ACAA1, PRDX5, FASTKD2, MDH2, SEC63, TMEM33, ME2, IGF2BP3, GSPT1, MTHFD1L, PRMT5, MRPS5, CRKL, SRSF11, TUBB4B, PGAM5, MRPS27, COPB1, RPS15A, FARSB, POLR2A, ETFA, TUBB, NOP2, SMARCA5, ZPR1, EIF5A, SSBP1, LMNB2, CCT7, CDC5L, RAP1A, TRIM25, CNDP2, GINS4, MRPL37, DLD, UBAP2L, PSMD12, MRPS14, SRM, SEC61A1, RPL18, SET, NONO, RPL10, CPSF6, MT-ND4, RPL23, HSD17B10, NUCKS1, MRPS9, COX5B, TRAP1, ACAT1, TUFM, TPT1, ATP2A2, DAZAP1, GDI2, DDX42, SRPK1, SERPINH1, SHMT2, MYH9, COX4I1, NAT10, LIG3, SAR1B, RUVBL2, YWHAQ, NDUFAF4, DEK, RPS12, TRA2A, PDIA3, CLIC1, LETM1, STAT1, TSPAN3, RPL28, PCYOX1, HYOU1, PTMA, NAA15, ANP32A, GPI, ACTN1, NDUFV1, ACTB, BRI3BP, PSMB2, PSMD13, GANAB, MYBBP1A, GPD2, FUBP1, CAPZA1, MYL12B, RBM39, HNRNPL, MRPL39, LMNA, HNRNPK, SRSF9, OXCT1, ILF2, RPL29, CPOX, EZR, MOGS, UHRF1, STOML2, COLGALT1, PSMD2, EXOSC10, RPN2, SLC25A1, TNPO1, RPL36A, TIMM44, APPBP2, RCC2, TPM3, PCBP2, NAP1L1, IK, NOL11, RANGAP1, FDFT1, NSUN2, PHGDH, ALDH2, PSMA1, CNN3, SRSF5, LDHB, ANP32B, ALDH1B1, G3BP1, ATAD3A, PSMA2, CTTN, MTPAP, PTCD3, ACLY, RPS2, SDHC, NPM1, TOP2A, YWHAZ, UBE2L3, IMPG2, DYNC1H1, IDH2, GTF3C4, SOD2, NOLC1, RPL24, DNAJA3, COMT, THOP1, NUMA1, MICU2, U2AF1, GART, VCL, NUP98, UGT2B15, CLNS1A, ANXA5, SF3B1, STT3A, DDB1, HSPA1A, EIF2AK2, WDR1, SFXN1, GRSF1, STRAP, ABHD10, RACK1, AIFM1, ANXA1, TMEM97, ALDH9A1, PABPC1, RPSA, RPL15, CTPS1, CAND1, NOC2L, HNRNPDL, HNRNPM, MRPL44, THRAP3, EIF3L, HMGB1, LTV1, PPAN, ANP32E, ATP5MC2, KHDRBS1, DCPH1, RPL35A, ESD, ILF3, MRPL20, SRSF3, RPL5, PSPC1, PGRMC1, C1QBP, LCP1, SLC1A5, MSH2, MCM5, PNN, H1-3, GNL3, TXN, ALDOA, ANXA7, DCTPP1, GTPBP10, ALDH5A1, HSPA4, RPS6, MCM6, DHCR7, HSPD1, EIF3CL, RPN1, ATP5F1A, RPL38, EIF4G1, PRPS1, HSPE1, PGAM1, VDAC1, MRPL4, UFM1, H2AC7, IPO7, RCN1, RRP15, NADK2, HAUS4, MRPL14, RPL9, CAP1, EEF1B2, MATR3, HADH, DDX1, NACA, SNRNP40, CALM1, SLC25A3, EIF2S1, HADHA, RSL1D1, PMPCA, PES1, RPS23, DDOST, DPYSL2, TXNRD1, STK24, GATD3, NMT1, NLN, NUCLEOLIN, CRYZ, FUBP3, RPL30, RBMX, PDIA6, HDGFL2, GSTO1, ASNS, RPS25, RPLP2, IARS1, UQCRC1, HNRNPUL1, RPL7A, PDLIM1, RNPEP, CCT5, RPLP0, IARS2, EIF2B2, NAP1L4, SRRT, EPPK1, USP39, TBL3, SUCLA2, BOP1, CPT2, GAPDH, VIM, SRSF6, ANXA6, SLC25A6, PGD, EIF3A, TOP2B, NASP, ATXN2L, TBCB, CKMT1A, PITRM1, ACIN1, HNRNPAB, NIBAN2, RPL10A, ESYT1, HNRNPR, PCCB, ARHGDIA, AARS2, MSN, CORO1C, EIF5, SRP68, C6orf58, SAFB, AUP1, AIMP2, SRSF7, HDLBP, CDK3, MAPRE1, SLC25A17, SPTBN1, H3C1, DPP3, NDUFS3, MARCKS, RPL8, RPS3A, PSMC5, MCM7, SPTAN1, CKAP5, NRDC, RPS26, P4HB, VDAC3, WDR12, ATP5PO, MDH1, GLO1, RPL3, EIF4A3, AHCY, PC, PHB1, XRCC6, RBM4, HNRNPA3, HNRNPH3, PSMD6, MIF, HSPH1, DNAJC11, PYGB, KPNA2, NUP155, SON, APIP, FHL1, DNAJC10, HSP90AA1, EXOSC9, NT5DC2, ACP1, NUP210, GLUD1, GTF2F1, PAICS, HNRNPA0, PDHA1, LARS1, ALDOC, BAZ1B, PRDX3, NUDC, SRSF4, KPNB1, CLTC, DARS2, ADSL, RPL4, MYO6, HBA1, SLC3A2, DDX54, RAVER1, ACO2, SNRPD2, NME2, SPAG9, MIPEP, BLVRA, NNT, OAT, FMR1, GNAS, IMPDH2, GTPBP4, PDCD11, RTCB, RAB2A, GSTP1, EPHX1, S100A11, U2AF2, MRPS30, VPS35, SBSN, EPRS1, ZMPSTE24, GTF2I, TFRC, EEF1G, HSPA9, RCN2, EIF2S3, PSMD3, FASN, XRCC5, NDUFS1, MYH10, YBX1, RPL14, SERBP1, RCOR3, ECI1, RPS4X, PSMD8, HNRNPA2B1, RPS9, GOT2, PA2G4, DDX17, PDIA4, CSRP2, FUS, MRPL21, COPS6, UTP14A, GFM1, XRN2, REEP5, YME1L1, CBX5, ZNF326, SRP9, SFPQ, HNRNPA1, ALDH18A1, MT-CO2, RUVBL1, PRDX1, PDLIM5, VDAC2, SF3B2, HNRNPC, TSR1, ARPC2, RPLP1, SRRM1, CAPZB, SNRPD3, PHF5A, ATP5F1B, RAD23B, RPS3, FBL, ECHS1, ARCN1, SF3A3, CSTB, STIP1, S100A10, TMT1A, PSMC2, TMX3, ESYT2, PPIB, HSPA5, EEF2, PSMA4, PTGES3, RPL23A, RRM1, MCM4, RPL18A, PCMT1, DLAT, RARS1, RNH1, SUMO2, CUTA, PRPF40A, HP1BP3, PTRH2, PSMD1, HSP90AB1, ATP5F1C, DHX9, TCERG1, AMPD3, PABPC4, AASS, RPS14, DHX30, LRRC47, IPO9, SRSF8, STAG2, NARS2, SNRNP70, UGP2, YWHAG, UQCRC2, EARS2, MOV10, CYC1, ASPH, DDT, SSRP1, SSR1, CFL1, COQ8A, HM13, MCCC1, HSPA8, MTCH2, CAPZA2, HEATR1, PPA2, CCT8, CDC37, TECR, ANXA2, KPNA3, PPP2R1A, API5, FTSJ3, NOC4L, RAN, DDX5, ATXN10, PCK2, GATAD2A, APEX1, UPF1, PPP1CA, CKB, PLOD1, PPP2CA, PSMA5, EIF4G2, ATP5PD, EXOSC6, NDUFS2, IDH3B, RCC1, RALY, LBR, SND1, HNRNPU, CHD3, IPO4, COX5A, RPL11, RPS27L, DAD1, RPS16, CSDE1, RPL36, CAT, CCT3, CARM1, PAFAH1B2, OLA1, PSAT1, PSMB3, ACOT9, CPVL, BCLAF1, AAMP, ATP5IF1, NEFM, SYNCRIP, PEBP1, DLST, PKM, UGGT1, TFAP2B, HPRT1, IDE
Column: cb2c00400_si_002.xlsx-Sheet1_Raw_TMT_data_Figure_5e-Unnamed_2
Caption: cb2c00400_si_002.xlsx

Genes (32): P4HB, PHB2, PDIA4, ASPH, MTCH2, TIMM44, TFRC, LETM1, CKAP4, VDAC1, MT-CO2, DDX18, ETFA, AIFM1, UQCRC1, LMNB2, LMNB1, KPNB1, C1QBP, HADHA, CALR, RBBP4, TOP2A, RPN2, UPF1, TIMM50, DDOST, TOMM40, HSPA5, ANXA1, UQCRC2, SFXN1
Column: cb2c00400_si_002.xlsx-Sheet_4_Our_hits_vs_Yao_s-Unnamed_2
Caption: cb2c00400_si_002.xlsx

Genes (53): NUCKS1, HEXB, HSPA5, PRDX3, GOT2, GSR, NDUFA9, RPL12, NDUFS2, ATP5PO, SDAD1, MRPS30, PARP1, STK24, PCMT1, HSPA8, PDIA4, GAPDH, MCM4, PDLIM5, PGM3, FMR1, ACIN1, HSPA1A, GLRX3, ATP5F1C, HSPA4, LMNA, SERBP1, NDUFS1, VIM, PRDX4, PRDX5, SOD2, DNAJA3, NDUFV1, NDUFAB1, PRDX1, TOP2A, TXN, TXNDC5, TCOF1, DLAT, TXNRD1, TOP2B, CARS1, HSPA9, RPN2, GSTP1, NDUFV2, PRDX2, IPO9, NDUFS3
Column: cb2c00400_si_002.xlsx-Sheet_8_Figure_5j-The_gene_IDs_of_our_high-confidence_protein_hits_that_are_genetically_linked_to_various_disease_classes_as_per_the_DAVID_bioinformatics_resource
Caption: cb2c00400_si_002.xlsx

Genes (104): TFRC, PCNA, RAN, MIF, PARP1, ACP1, IDH2, VCP, CD81, IGF2BP1, HPRT1, MCM6, RCC2, AIFM1, PRMT1, ADAR, ACAA1, MCM4, GTF2F1, SMARCA4, NDUFS1, RAD23B, HADHA, TOP2A, C1QBP, HSPE1, NDUFA9, DDX18, ATP5F1A, PDLIM5, YWHAE, HSPA5, CYC1, MCM3, NPM1, XRCC5, EZR, NDUFS2, POR, ALDH18A1, PHB1, SH3GLB1, RNPEP, ANXA2, SOD2, MCM7, ARPC1A, HSP90AA1, YWHAQ, GLS, RANBP1, RNH1, XRCC6, SDHB, KPNA2, MCM5, HNRNPDL, ATP5MC2, TUBB, TXNRD1, HSPA8, PDIA3, GLO1, NDUFV2, ATP5F1C, COX7A2, MAPRE1, SHMT2, MRPS30, PRDX4, RUVBL1, GSR, SDHA, SMU1, KPNB1, TALDO1, PSMA6, CPT2, APEX1, MSH2, HDAC2, ALDH2, TXN, RPLP1, PSMA4, MATR3, GSTP1, S100A10, GNAS, ATP5PO, USP7, SRP14, GART, HSD17B12, PGK1, MDC1, YWHAG, ANXA1, MRPS9, TOMM40, RAP1A, METAP2, HSPA1A, LGALS3BP
Column: cb2c00400_si_002.xlsx-Sheet_8_Figure_5j-Unnamed_2
Caption: cb2c00400_si_002.xlsx

Genes (93): VCL, CPT2, RBBP4, SOD2, ANXA5, PSMD3, PPIA, OXCT1, HSPA1A, PNPT1, DUT, APEX1, MTPN, CAPZB, TXN, USP7, VIM, HSD17B12, PPA1, PRDX5, UHRF1, GLO1, PDIA6, GNAS, DEK, PHB1, ALDH1B1, MTHFD1L, CPVL, BAZ1B, GOT2, SRRT, XRCC5, SERBP1, ANXA1, RPLP1, GSR, COX7C, SRSF3, EIF3D, CAPZA1, PSMA6, GSTP1, PSMA4, IPO7, RPS11, GLRX3, U2AF1, HNRNPUL1, WDR1, RAP1A, TUBB, ZNF326, COX5B, SFXN1, ACAT2, BLVRA, PRPF40A, RAD23B, TSR1, HSPA8, ACP1, DNAJC11, IVD, NAMPT, LMNB1, NNT, ATP5F1B, MRPL15, YWHAZ, YWHAQ, TOMM40, HSPD1, AARS2, PITRM1, CALM1, ALDH2, RCN1, PRDX6, DPYSL2, ENO1, HSPA4, MTCH2, RUVBL2, MIF, CCT2, PSMD14, SMARCA4, ALDH9A1, LMNA, DLD, TOP2B, TFAM
Column: cb2c00400_si_002.xlsx-Sheet_8_Figure_5j-Unnamed_3
Caption: cb2c00400_si_002.xlsx

Genes (42): TCOF1, SMC1A, ATP5MC2, DHCR7, PTMA, RPS20, PCMT1, FMR1, ATP5F1A, SLC25A13, TMED10, APEX1, PPIF, S100A11, SRRM1, FUBP3, ANXA1, IGF2BP1, RPL12, ACP1, PNPT1, CDC5L, HSP90AA1, FSCN1, CCT2, EIF6, CFL1, CALM1, SERPINH1, CPSF6, RPLP1, SDHB, MTHFD1L, CS, H1-3, GSTP1, ZNF326, GART, VCL, RAD23B, SHMT2, SET
Column: cb2c00400_si_002.xlsx-Sheet_8_Figure_5j-Unnamed_4
Caption: cb2c00400_si_002.xlsx

Genes (37): STK24, BLVRA, TFAM, RPL11, RNPS1, GSR, RPS16, TPM4, ALDOA, RPL35A, COX7C, DEK, GSTP1, UBE2L3, NPM1, RAB7A, ASPH, ANXA5, AARS2, DPYSL2, RPS14, MYL12B, MIF, CPVL, PITRM1, PSMD3, ANXA1, ZNF326, SERBP1, SMARCA4, TFRC, LDHA, XRCC5, ALDH2, SOD2, COX5A, SSBP1
Column: cb2c00400_si_002.xlsx-Sheet_8_Figure_5j-Unnamed_5
Caption: cb2c00400_si_002.xlsx

Genes (82): HMGB1, PSMG1, IMPDH2, MRPS9, TUBB, XRCC5, CDC42, HDAC2, ANXA5, EIF2B2, SOD2, TOMM40, PSMA4, PARK7, PRDX5, HSPA8, VDAC1, RAB7A, PTGES3, PNPT1, GNAS, NUP98, CARS1, ADAR, LMNB1, TMPO, DEK, ANP32B, H1-3, ARPC2, CLIC1, APEX1, DDOST, ACP1, STK24, EZR, RAD23B, GLO1, RPLP1, PRKCSH, GSTP1, EIF3L, TXN, NDUFAB1, HSPA1A, PSMA6, UBE2L3, TXNDC5, SAE1, MDC1, FKBP4, CDC5L, GATD3, NDUFS2, TCERG1, IK, TOP2B, ALDH2, COX7C, HPRT1, HSP90AB1, CUTA, YWHAG, TFRC, EIF2S3, SLC25A1, SRSF3, HSPD1, ETFA, S100A10, PSMD3, CPVL, HSP90AA1, XRCC6, PARP1, PRPF40A, DLD, PCNA, DLAT, ARPC1A, MIF, ABCF1
Column: cb2c00400_si_002.xlsx-Sheet_8_Figure_5j-Unnamed_6
Caption: cb2c00400_si_002.xlsx

Genes (177): NDUFS3, MDH1, GSTP1, LRPPRC, MRPS9, ETF1, SLC25A13, EIF2S1, ACADM, SLC25A1, NDUFS1, PPIA, HADH, GRSF1, ETFA, PMPCA, PRDX5, TOMM40, MRPL37, MTCH2, RCC2, ALDH1B1, LETM1, ATP5PO, NDUFAF4, ANXA1, SFXN1, SSBP1, ATP5F1A, PPIB, GOT2, RPS14, HMGB1, IDH3A, SHMT2, RSL1D1, CYC1, HSPD1, GLO1, ARPC1A, TRMT10C, DNAJC11, UQCRC2, SUCLG1, VDAC2, DUT, NDUFV2, PPA2, ACO2, MRPS16, ETFB, ATP5F1C, IDH3B, SUCLA2, MPST, DNAJA3, RPL35A, CPT2, IVD, LDHA, PMPCB, GFM1, PHB2, GATD3, PHB1, MRPS27, GLRX3, PDHB, MDH2, ECHS1, ATAD3A, TXN, SSB, DARS2, SDHB, ALDH5A1, PGRMC1, PNPT1, TOMM20, AASS, OXCT1, OAT, DLAT, CD81, GNAS, COXFA4, TPI1, HSPA4, HADHA, MICU2, NDUFV1, PARP1, NMT1, LONP1, CLNS1A, ALDH9A1, COX5B, COX7A2, MRPL21, NDUFS2, LAP3, RANBP1, HSPA1A, PITRM1, ABHD10, AARS2, ACP1, MIF, HNRNPF, PARK7, TFAM, NNT, CS, MRPL20, PRDX6, ATP5IF1, LDHB, TUFM, PTCD3, SLC25A3, MRPL4, FASTKD2, PCK2, MRPS30, VDAC3, RPL34, STOML2, CCT7, COX4I1, TFRC, RCN1, ADAR, GSR, ALDH18A1, PRDX1, RAB2A, PTRH2, NME2, EARS2, ACAA1, DLD, MTHFD1L, MRPS14, ATP5MC2, SDHA, MRPL14, ME2, NLN, DLST, ACAT1, COX5A, IDH2, MRPL39, CDC42, SOD2, NDUFAB1, PPIF, PDIA6, ATP5PD, HSPE1, DDOST, TXNRD1, IARS2, PRDX3, HSPA9, RPL10A, VDAC1, GLS, SERPINH1, C1QBP, ALDH2, CPOX, MRPL15, NDUFA9, ACAT2, MRPL3, DDX5
Column: cb2c00400_si_002.xlsx-Sheet_8_Figure_5j-Unnamed_7
Caption: cb2c00400_si_002.xlsx

Genes (122): ALDH9A1, RCN2, MRPL3, TOP1, EIF2B2, NUCKS1, PLS3, FKBP4, HSPA1A, MRPS9, SUCLA2, PARP1, MPST, CAPZB, RAP1A, RAN, ARPC1A, LMNA, TAF15, HADH, PPIF, LRPPRC, GLS, ALDH1B1, ACAT2, PRDX6, PSMA6, HSPA8, RAB2A, TUBA1A, CPVL, AARS2, LCP1, MRPL15, TRA2A, AASS, GFM1, ACP1, TFRC, ANP32A, OAT, PSMA8, GNL3, HADHA, SRP14, MCM6, MYBBP1A, ETFB, UHRF1, FMR1, GLO1, TFAM, RPS11, ACAT1, ANXA2, SOD2, SPAG9, ALDH2, HSPH1, EIF6, DDOST, PSMA2, PKM, SHMT2, ASPH, IARS2, MDH1, SMARCA4, UBE2L3, DNAJC11, EZR, PDLIM5, IGF2BP1, YWHAZ, BAZ1B, PCK2, MIF, FUS, ETFA, HEXB, ATP5PO, TOMM40, PSMB2, ANXA1, APEX1, SLC25A13, SERBP1, NAMPT, YWHAQ, MYL12B, SFXN1, LDHA, CPT2, PSMD6, DHCR7, GNAS, HNRNPUL1, MRPS27, DPYSL2, HYOU1, DARS2, PDIA6, DUT, PNPT1, FXR2, WDR1, CCT2, POR, DDX27, ANXA5, GSTP1, RAD23B, CALM1, MICU2, TXNRD1, HPRT1, IVD, HNRNPD, RPLP2, MTHFD1L, ACADM, PITRM1
Column: cb2c00400_si_002.xlsx-Sheet_8_Figure_5j-Unnamed_8
Caption: cb2c00400_si_002.xlsx

Genes (92): PSMD6, TPT1, HNRNPU, NDUFAB1, HSPA4, ATXN10, PARP1, PPIF, HNRNPH3, RAB7A, TXN, GSR, NDUFS1, VDAC2, YWHAZ, PNPT1, UQCRC2, STK24, PTBP1, CRYZ, ANXA7, HSPA1A, NDUFV2, MRPL39, SRSF1, NDUFS2, TFAM, IK, PRDX1, MTHFD1L, PARK7, PCMT1, HSPA9, VCL, FMR1, ACP1, CDC42, ALDH18A1, TARDBP, DDX21, GNAS, NDUFA9, VCP, HSPA5, HSPD1, MSH2, ACAT1, GART, NOLC1, CPVL, ALDH5A1, NUCKS1, DLD, HSPA8, ME2, RPN2, CCT5, MIF, OAT, ATP5F1C, GSTP1, GTPBP4, CDC5L, PRMT1, PITRM1, GLRX3, APEX1, VIM, NEFM, TXNRD1, DLST, GAPDH, HSD17B12, SOD2, ALDH2, PRDX2, TOMM40, SDHB, FUS, TUBB, LDHA, MRPS16, HNRNPF, PRDX3, PRDX5, GDI2, RPLP1, NDUFS3, VDAC1, LMNA, NDUFV1, PRDX4
Column: cb2c00400_si_002.xlsx-Sheet_8_Figure_5j-Unnamed_9
Caption: cb2c00400_si_002.xlsx

Genes (97): ACAA1, SMARCA4, NAMPT, HSP90AB1, C1QBP, ZNF326, MRPL4, HSP90AA1, TOP1, HSPA1A, DHCR7, RCOR3, LMNB1, TOP2B, VCP, NDUFV1, RBBP4, LBR, TMPO, ABCF1, NDUFAB1, ANP32A, APEX1, TXNRD1, ELAVL1, TFRC, VCL, GSTP1, POR, NDUFV2, CANX, ILF3, LMNB2, TOP2A, GNAS, TOMM40, DDOST, SDHB, SHMT2, PSMA6, NDUFS2, ANXA2, LMNA, IMPDH2, ARF3, PKM, HDAC2, HYOU1, CPOX, HEXB, S100A10, FBL, HSPA8, XRCC6, P4HB, PCMT1, ACADM, PARP1, CPT2, MTHFD1L, RPL10, ALDH1B1, EIF2B2, ALDH9A1, TXN, HNRNPUL1, AIFM1, NDUFS3, MCM4, CALM1, PCNA, THOC6, HSD17B10, SOD2, ACAT2, NDUFA9, PEBP1, PTCD3, CD81, ALDH5A1, MIF, CALR, NDUFS1, ABCB7, ECHS1, DDT, BAZ1B, CRKL, ALDH2, ANXA1, RPL7A, ADAR, MDH1, PRDX2, RPL18, GSR, EZR
Column: cb2c00400_si_002.xlsx-Sheet_8_Figure_5j-Unnamed_10
Caption: cb2c00400_si_002.xlsx

Genes (53): SLC25A13, S100A10, GLRX3, PAICS, ACAT2, PDLIM5, ALDOA, MACROH2A1, VIM, LDHB, YWHAZ, ACAT1, NDUFV2, HSPA5, HSPA4, NEFM, SOD2, GLO1, DPYSL2, PITRM1, CALM1, STK24, LDHA, PSMB2, NDUFAB1, ACP1, HSPA1A, POR, GNAS, DHCR7, YWHAE, IMPDH2, VCP, TUBA1A, DDX27, SLC1A5, SHMT2, RCN1, RAN, ALDH2, GNL3, TXNDC5, PHB1, TARDBP, PARK7, KPNA3, GSTP1, RPL10, EIF3D, GLS, FMR1, MCM7, CCT5
Column: cb2c00400_si_002.xlsx-Sheet_8_Figure_5j-Unnamed_11
Caption: cb2c00400_si_002.xlsx

Genes (42): RAD23B, NDUFS2, PDLIM5, PSMB2, APEX1, HSPA5, SOD2, MSH2, CD81, PSMA6, MCM5, GLO1, HSPA1A, PSMA5, PCNA, PARP1, HSP90AB1, XRCC6, PPIA, ALDH2, LMNA, GLRX3, ANXA1, HSPA8, TXN, CARS1, DDX18, TAF15, TPP1, MIF, NAMPT, IMPDH2, DDX5, WDR1, TOMM40, ACAA1, GSR, POR, PITRM1, ANXA5, GSTP1, PSMA4
Column: cb2c00400_si_002.xlsx-Sheet_8_Figure_5j-Unnamed_12
Caption: cb2c00400_si_002.xlsx

Genes (30): KPNA3, SDHA, DLAT, TFRC, SDHB, APEX1, LMNA, GART, SERPINH1, FMR1, HSP90AA1, USP7, RBMX, ALDH2, HSPA4, DHCR7, GSTP1, ANXA5, PRPF40A, ACP1, SOD2, HADHA, FUS, MIF, TFAM, PGRMC1, HSPA1A, PCMT1, CS, MDC1
Column: cb2c00400_si_002.xlsx-Sheet_8_Figure_5j-Unnamed_13
Caption: cb2c00400_si_002.xlsx

Paper: PMC10241378
